Gene lists read by software from the paper's tables and supplementary files (Rummagene). Names were converted to human gene symbols, whatever the organism studied; row order is not kept.

Genes (751): AASDHPPT, ABCF1, ABL1, ABRAXAS1, ACACB, ACP7, ACSL4, ACSS1, ACTB, ACTR10, ACTRT1, ADAM17, ADAM22, ADAMTS1, ADCY1, ADCYAP1, ADGRL1, ADIPOR2, AEBP1, AGO2, AHNAK, AK5, AKAP11, ALDOA, ALG1, AMPH, ANGPTL4, ANKRD18A, ANKRD36B, ANLN, ANO3, ANTXR1, AP3B2, APLNR, APLP1, APP, ARHGAP32, ARHGDIG, ARHGEF7, ARID4B, ARPP21, ARRDC2, ASAP3, ATF4, ATG12, ATL1, ATP1A1, ATP1A3, ATP1B1, ATP2A2, ATP2B1, ATP2B2, ATP2B3, ATP5F1A, ATP5PB, ATP5PO, ATP6AP2, ATP6V0C, ATP6V1B2, ATP6V1D, ATP6V1E1, ATP6V1G2, ATP6V1H, B4GALT6, B4GAT1, BANP, BASP1, BBS7, BCAS1, BCL6, BDNF, BEX1, BEX2, BEX3, BEX4, BEX5, BGN, BRAT1, BRWD1, BSG, BST2, BTBD10, BUD23, C11orf87, C1QTNF1, C2orf80, CACNB2, CACNG3, CADM4, CADPS, CALD1, CALY, CAMK1D, CAMK1G, CAP2, CAPS, CAST, CAVIN1, CBLN2, CBLN4, CCDC125, CCDC184, CCDC9B, CCK, CCKBR, CD151, CD44, CD47, CD68, CD79B, CDC42, CDH13, CDK10, CDK14, CDK5R1, CDKN1A, CEBPD, CENPB, CEP15, CEP41, CERCAM, CERS1, CFLAR, CGNL1, CHCHD2, CHD7, CHGB, CHL1, CHN1, CHST6, CIRBP, CISD1, CKMT1A, CKMT1B, CLDN5, CLTA, CMTM3, CNGB1, CNNM3, CNTN3, COPS4, COX19, CPLX1, CPLX2, CPNE4, CRACDL, CREG2, CRYM, CS, CSF2RA, CSPG4, CSRNP1, CSRP1, CTDSP1, CTDSP2, CX3CR1, CYP26B1, CYP4X1, DACH2, DCAF6, DCLK1, DCLRE1C, DDIT4, DDIT4L, DDX24, DDX27, DENND4C, DENR, DEPP1, DFFA, DGKB, DIRAS2, DLX1, DNAJB6, DNAJC12, DNALI1, DNM3, DOCK3, DOK6, DPP6, DSEL, DTWD2, DUSP1, DYNC1I1, DYNLT3, EEIG2, EFEMP2, EGR3, EID2, EIF1B, EIF2AK4, EIF4A2, ELAVL4, ELK1, ELMOD1, ELOVL4, EML3, ENC1, ENKD1, ENO2, ENPP5, EPB41L3, EPHA4, EPHX4, ERC2, ERICH3, ERLEC1, EVI5, EXTL2, EZR, FAAP20, FAM107B, FAM167A, FAM181B, FAM229B, FAM234B, FAM3C, FANCB, FBXL2, FBXO34, FBXW4, FBXW7, FCGBP, FGF12, FGR, FHL2, FKBP1A, FLNC, FOXC1, FOXO4, FSTL5, FXYD5, FZD9, G3BP2, GABARAPL1, GABBR1, GABBR2, GABRA1, GABRA2, GABRA5, GABRB3, GABRG2, GAD1, GAD2, GADD45G, GDAP1, GDF11, GET1, GFAP, GLIS3, GLO1, GLRB, GNAO1, GNG2, GOLIM4, GOT1, GPER1, GPM6A, GPR137C, GPR4, GPRC5C, GRINA, GSDMB, GSDMD, GSTM3, HAUS2, HENMT1, HERC1, HEY2, HEYL, HIGD1A, HINT1, HIP1R, HIPK2, HLA-DMA, HNRNPK, HOPX, HPCA, HPRT1, HSCB, HSPB1, HSPB3, HYDIN, IARS1, IGDCC3, IGFBP5, IL17RB, IL18BP, IL4R, INA, INPPL1, INTS13, IRF7, ISCA1, ITFG1, ITGB1, ITGB5, ITM2B, ITPKB, ITPR1, ITPR3, ITPRIP, ITPRIPL2, ITSN1, JAKMIP3, JAZF1, JPT1, KCNAB1, KCNH1, KCNIP4, KCNK1, KCNK12, KCNN3, KCNQ3, KCNV1, KCTD13, KIAA0513, KIF1C, KIFAP3, KIFBP, KLF2, KRCC1, KRT222, LAMA5, LAMP5, LANCL1, LCAT, LDB2, LDHA, LDOC1, LEP, LHPP, LILRB3, LIME1, LLGL1, LLPH, LPAR1, LRCH4, LRFN5, LRP11, LRP5, LRRC32, LRRC8B, LYL1, MAGEE1, MAL2, MAP2K1, MAP2K3, MAP2K4, MAP3K6, MAP4, MAP4K4, MCL1, MCM7, MFGE8, MICAL2, MID1IP1, MIGA1, MKNK2, MLKL, MLLT6, MOAP1, MOB3C, MOBP, MORF4L2, MRAP2, MRPL3, MRPS30, MRTFB, MT1F, MT1G, MT1H, MT1M, MT2A, MTX2, MUC1, MXD4, MYBPC1, MYO9B, MYOT, MYRIP, MYT1L, NACC2, NAP1L2, NAP1L3, NAP1L5, NAPB, NBEA, NBPF10, NCALD, NCDN, NCEH1, NCKAP1, NCOA7, NDE1, NDFIP1, NDFIP2, NDRG4, NDUFAB1, NECAB1, NECAP1, NEFM, NELL1, NELL2, NETO2, NFIA, NFIC, NFKBIA, NIBAN2, NLK, NLRP8, NME1, NMNAT2, NNT, NOP14, NOTCH1, NPTN, NPTX2, NPTXR, NPY, NR2F1, NREP, NRGN, NRXN1, NSF, NSG1, NSG2, NT5DC3, NTM, NUBPL, NUDT11, NUDT21, NUPR1, OAT, OCIAD1, ODAD3, OLFM3, OLIG1, OMG, OPA1, OPCML, OSBPL10, OTUB1, OXR1, PAIP2, PAK1, PAK5, PARM1, PARP10, PCDH20, PCDH7, PCDHB9, PCLO, PCSK1, PCSK1N, PDCD4, PDE5A, PDE9A, PDGFRB, PDP1, PEX11B, PFN2, PGAM1, PGAM4, PGRMC1, PI16, PIANP, PIAS4, PIEZO1, PIEZO2, PIGX, PKIA, PKM, PLA2G2D, PLAAT4, PLCB1, PLEKHH3, PLIN4, PLIN5, PLK5, PLOD1, PLP1, PLPPR4, PLXDC2, PLXNB1, PNKD, PNMA1, PNMA2, PNMA8A, POLR3H, PPDPF, PPFIBP2, PPIA, PPM1B, PPP1R16A, PPP1R2, PPP2CA, PPP2R3A, PPP2R5C, PPP3CA, PPP3CB, PPP3R1, PREPL, PRKCB, PRKCG, PRMT2, PRNP, PSD2, PSMG1, PTBP1, PTGR2, PTH1R, PTMA, PTPRN, PTPRN2, PTPRO, QPCT, R3HDM1, RAB13, RAB2A, RAB6A, RAD51, RALGDS, RALYL, RAPGEF3, RASAL3, RASGRP3, RASL11B, RASL12, RASSF6, RAX2, RBFOX1, RBM14, RBM6, RBPJ, RCAN2, REEP1, REPS2, RETREG1, RGS1, RGS4, RGS7, RHBDF1, RHBDF2, RHOC, RHOQ, RIMBP2, RIPOR3, RMDN1, RNF175, RNF213, RO60, RORA, RPS6KB2, RRAGA, RRBP1, RSPO2, RTKN, RTN1, RTN3, RTN4, RUFY3, SAP25, SATB2, SC5D, SCG2, SCG3, SCG5, SCN2B, SCN3B, SCNN1D, SCOC, SCRIB, SERINC1, SERPINA3, SERPINB6, SERPINI1, SEZ6L2, SFMBT2, SGIP1, SH3GL2, SIPA1, SLC12A5, SLC15A3, SLC16A14, SLC16A9, SLC25A18, SLC25A4, SLC30A3, SLC39A10, SLC5A3, SLC6A12, SLC6A15, SLC6A17, SLC7A2, SLC8A2, SLC9A6, SLCO3A1, SLITRK1, SLITRK4, SMIM43, SMYD2, SNAP25, SNAPC1, SNCA, SNCB, SNX10, SORBS1, SPACA6, SPARCL1, SPCS1, SPHKAP, SRGAP1, SSBP3, SST, ST13, ST6GALNAC5, STAMBPL1, STAT4, STEAP2, STK36, STMN2, STRIP2, STX1A, STXBP1, SUB1, SUCLA2, SULT4A1, SV2B, SVOP, SYAP1, SYBU, SYN1, SYN2, SYNGR2, SYNGR3, SYNJ1, SYNJ2BP, SYNPR, SYP, SYT1, SYT13, SYT4, SYTL4, TAF13, TAFA2, TAGLN, TAGLN3, TBC1D9, TBL1X, TBR1, TCEA1, TCEAL6, TCEAL7, TCEAL9, TEAD2, THOC2, TIMP1, TLE5, TM2D3, TMC6, TMEM106A, TMEM130, TMEM132D, TMEM14A, TMEM150A, TMEM156, TMEM178A, TMX3, TNFRSF1B, TNFRSF9, TNFSF14, TNS3, TOGARAM2, TOMM20, TP53I13, TPI1, TPM2, TRABD, TRIM36, TRIM37, TRIM51, TSPAN13, TSPAN7, TSPO, TSPYL1, TSPYL2, TUBA1A, TUBA1C, TUBA4A, TUBB, TUBB2A, TUBB3, TUBB4A, TUBB8, TUSC3, TUT7, TXLNA, TXNIP, UBA1, UBALD1, UBE2D2, UBE2N, UBE2W, UBLCP1, UBXN2A, UCHL1, UCHL5, UGP2, UQCRC2, UQCRH, USP49, VAMP1, VAMP2, VCAN, VDAC1, VGF, VIP, VPS35, VPS41, VSNL1, WASF1, WASHC1, WDR47, WDR7, WWOX, XAF1, XK, YPEL5, YWHAB, YWHAE, YWHAG, YWHAH, YWHAZ, ZBTB20, ZC3H11A, ZCCHC12, ZCCHC24, ZDHHC8, ZHX2, ZHX3, ZNF148, ZNF223, ZNF25, ZNF365, ZNF385B, ZNF462, ZNF557, ZNF621, ZNF652, ZNF786
Column: Supplementary_material-Suppl.3-s3.xlsx-Sheet1-Unnamed_3

Genes (686): AASDHPPT, ABCB7, ACER3, ACKR1, ACVR2B, ADAM23, ADARB2, ADD3, ADORA2A, AEBP1, AGK, AGO2, AK5, AKIRIN1, AKR1C2, ALKBH5, ALPP, AMER2, ANKHD1-EIF4EBP3, ANKLE1, APLNR, APOO, ARAF, ARAP1, ARHGEF26, ARID4B, ARPP21, ARRDC2, ATOH8, ATP5IF1, ATP5MJ, ATP6V1C1, ATP6V1G2, ATP6V1H, AZGP1, BANP, BBX, BCL6, BCL6B, BDNF, BEX1, BEX5, BFAR, BLZF1, BMP1, BOC, BRSK2, BRWD3, BTG1, C12orf43, C19orf25, C1QTNF5, C1orf115, C2CD4C, C2orf15, C3orf62, C5orf24, CABP1, CACFD1, CACNA2D3, CACNB1, CACYBP, CADPS, CALM3, CALN1, CALY, CAMK2A, CAMKV, CAPS, CASC3, CASP8AP2, CBLB, CBR4, CCDC69, CCDC85A, CCDC88B, CCNT1, CD200, CD22, CDC42, CDH9, CDIP1, CEBPD, CEP15, CEP19, CFAP263, CFAP36, CFAP68, CFD, CGN, CHGA, CHN1, CHRNA5, CHST12, CHST3, CIRBP, CITED1, CLDN15, CLEC18A, CLN8, CMAS, CMKLR2, CMSS1, CNIH3, CNNM2, CNNM3, CNOT2, CNR1, CNTNAP2, COA1, COL5A2, COL6A2, COX18, CPM, CPNE5, CPNE7, CREB1, CREB5, CREBRF, CRYAB, CSAD, CSRNP1, CTDSP1, CTDSP2, CUEDC1, CXCL1, CXCL14, CXCR4, CYP4F3, DAPP1, DBF4, DBR1, DCAF10, DCLK1, DCLRE1C, DDA1, DDIT4L, DDR2, DENND4C, DENND5B, DEPP1, DFFA, DHTKD1, DIAPH2, DIO2, DIP2B, DIXDC1, DMC1, DMRTC1, DNAAF11, DNAAF6, DNAJB6, DNAJC21, DNAJC30, DSN1, DTX2, DUSP19, DUSP8, DYNC1LI2, DYNLRB1, EFNB3, EGR4, EHD1, ELAVL4, EMP3, EMSY, ENC1, EP300, EPCIP, EPHX4, ERC1, EVA1B, EVI5, EXO5, EXTL1, FAABTP, FABP3, FAM107B, FAM181B, FAM217B, FAM222A, FAM43A, FAM53B, FAM89A, FANCC, FANCE, FAXC, FBXL2, FBXL22, FBXO38, FBXO5, FCGBP, FGF12, FGFRL1, FKBP14, FKBP1B, FKBP5, FOXN2, FOXO4, FUT6, FXN, FXYD7, FYRD1, G3BP2, GADD45G, GALNT3, GAP43, GDPD1, GFAP, GGCT, GIGYF1, GINS1, GLTP, GMPR, GNB4, GNL3L, GOLGA2, GPR155, GPRASP2, GPRC5C, GRM4, GRM8, GSDMD, GYPC, H1-2, H2BC21, H2BC5, HAPLN2, HAUS2, HBQ1, HES4, HIGD1B, HIPK2, HLX, HOPX, HP, HPCA, HSD17B7, HSPA1A, HSPB1, HSPB2, HVCN1, ICA1, ICAM5, IDS, IGDCC3, IGF2BP2, IKBKB, IKZF4, IL18, IL33, INSM2, INTS7, IRAK1BP1, ITCH, ITGB5, ITPKB, JAKMIP1, KANK2, KAT6A, KCNF1, KCNK12, KCNK4, KCNQ3, KCNRG, KCNS1, KCTD20, KIAA0408, KIF19, KIF1B, KIF1C, KIFAP3, KLF15, KLF2, KLHL28, KMT5A, KMT5B, KRCC1, KRT222, LAMP5, LANCL2, LAT2, LDLRAD3, LDLRAP1, LGALS8, LIN7B, LIPT1, LLGL2, LRCH4, LRRC32, LRRC3B, LRRC73, LRRFIP1, LSM11, LY6G5C, LY6H, LYN, LYRM7, MAGEB10, MAP3K3, MAP3K5, MAP4K4, MAP7D2, MAPKAPK2, MAST3, MBLAC1, MBTD1, MC1R, MCHR1, MCL1, MCM7, MCM8, MCTS1, MDGA1, MDH1, MECOM, MED18, METTL21A, METTL2A, METTL2B, MFNG, MFSD11, MID1IP1, MIGA1, MINDY1, MKNK2, MLLT11, MMAB, MMD, MOB3C, MORN4, MRPL24, MRPL57, MSH3, MSX1, MT1F, MTCL2, MTPAP, MTX2, MXD4, MXI1, MYOT, MYT1, MZT2B, N4BP2, NAP1L2, NAP1L3, NAP1L5, NARF, NCALD, NCAM2, NDE1, NDN, NDUFC2, NECAP1, NEFM, NEK8, NELL2, NFAT5, NFIA, NFIC, NFKB1, NFKBIA, NFX1, NGEF, NIBAN2, NICN1, NIN, NIP7, NKX2-2, NME1, NME5, NMNAT1, NMNAT2, NOXA1, NRGN, NRIP2, NRN1, NRSN1, NSF, NSG2, NT5C2, NT5DC2, NUBPL, NUP43, NUPR1, NWD1, NXPE2, NXPE3, ODR4, OLAH, OPA1, ORAI2, OXCT1, PAFAH2, PAK1, PAK3, PAX6, PBOV1, PCDH1, PCDH19, PCDHB9, PCOLCE, PCYOX1, PCYOX1L, PDE1A, PDE1B, PDE4C, PDLIM5, PDPR, PFN2, PGM2L1, PHKA2, PIAS4, PID1, PIEZO2, PIGX, PIK3CG, PLIN3, PLP2, PLPP2, PLPPR5, PLXDC2, PNMA2, PNMA8A, PNPLA8, POLD1, POLH, POLK, POU2F1, POU2F2, PPFIBP2, PPM1E, PPP1R14C, PPP3CA, PPP4R2, PRELP, PRKAR1B, PRKAR2B, PRKCG, PRKX, PRMT8, PSMG1, PTAFR, PTCHD1, PTGFRN, PTH1R, PTPRN2, PTPRO, PTPRT, PURA, PXMP4, PXN, PYCR3, QTMAN, R3HDM1, RAB29, RAD51B, RAD51C, RAI14, RAPGEF3, RAPGEF4, RASEF, RASL10A, RASL11B, RASL12, RBBP5, RBFOX2, RBM38, RBPMS2, REEP1, RELA, RFLNB, RFX1, RGPD4, RGS4, RGS7, RIMBP2, RNASEH2B, RND1, RNF175, ROR1, RPH3A, RPS6KB1, RRAGB, RSAD2, RTN1, RTN4IP1, SASH1, SCG2, SCG5, SCN11A, SCOC, SEMA3E, SERBP1, SERPINA3, SERPINE2, SERPINF1, SERPINI1, SERTAD1, SFRP1, SGIP1, SGK3, SHISAL1, SHROOM1, SLC16A9, SLC1A5, SLC25A16, SLC25A46, SLC26A4, SLC2A3, SLC35E1, SLC39A10, SLC43A3, SLC4A2, SLC5A8, SLC6A12, SLC6A13, SLC9A6, SLCO3A1, SLCO4A1, SLFN5, SLITRK5, SMAD5, SMG1, SMIM12, SMTN, SMYD2, SNAP25, SNAPC1, SNCA, SNCG, SNRPD3, SNX10, SORBS3, SP1, SPARCL1, SPC24, SPON2, SPP1, SQSTM1, SRD5A1, SRD5A3, SRGAP1, SRSF11, STAMBPL1, STARD8, STAT3, STAT5A, STK10, STK38, STON1, STX16, STXBP1, STXBP4, STXBP5, SUB1, SUV39H2, SV2B, SVOP, SWSAP1, SYAP1, SYNGR3, SYNJ2BP, SYNPR, SYNRG, SYP, SYT1, SYT13, SYTL4, SZRD1, TADA3, TARBP1, TBL1X, TCEANC2, TCERG1L, TCF3, TCF7, TEAD2, TENT5A, TEP1, TGFBI, TGM1, THAP6, THEM4, THRB, THY1, TJP2, TLE2, TMBIM4, TMEM106A, TMEM130, TMEM132D, TMEM14A, TMEM158, TMEM17, TMEM200A, TMEM267, TMEM268, TMEM51, TNFSF15, TNPO1, TNS1, TNXB, TOMM20, TRAF5, TRIM58, TRIM73, TRIM74, TRIP10, TRUB1, TSPAN13, TSPAN7, TSPAN9, TSPYL5, TTC17, TTC38, TTF2, TUBB2A, TUBB3, UBE2N, UBLCP1, UBXN2A, UCHL1, UNC13D, UPF2, USP11, USP14, VASP, VAT1, VEZF1, VGLL4, VPS41, VSNL1, WASF1, WDR20, WDR82, WDR86, WFDC8, WWC3, XIAP, XRCC2, YWHAG, ZBED3, ZBED8L, ZBTB16, ZBTB20, ZBTB40, ZBTB7A, ZDHHC23, ZFP30, ZIC1, ZIC2, ZMYND10, ZNF136, ZNF14, ZNF148, ZNF160, ZNF22, ZNF264, ZNF300, ZNF395, ZNF397, ZNF426, ZNF430, ZNF44, ZNF440, ZNF454, ZNF462, ZNF492, ZNF521, ZNF526, ZNF549, ZNF562, ZNF577, ZNF587, ZNF611, ZNF620, ZNF652, ZNF665, ZNF667, ZNF669, ZNF786, ZNF790, ZNF791, ZRANB1
Column: Supplementary_material-Suppl.3-s3.xlsx-Sheet1-Unnamed_6

Genes (56): ADCYAP1, AEBP1, AHNAK, ALDH1A1, ANTXR1, APLNR, APOLD1, ASCL1, C1QTNF5, C4B, CARNS1, CCDC184, CCL2, CD44, CHST6, COLEC12, CRYM, DCN, DSE, DSP, DUSP1, EIF1AY, EZR, FBLN1, GABRB2, GPNMB, GPR4, GSTT1, HIGD1B, INS-IGF2, ITGB4, ITGB5, KDM5D, KLF4, LAMB2, MGP, MOBP, MSX1, MT1F, MYH11, NDNF, NEFL, NEFM, NWD1, PCSK1, RPH3A, SERPINA3, SLC39A12, SLC7A2, SLCO1C1, SVOP, SYTL4, TACC1, TEAD2, TNFRSF11B, VSNL1
Column: Supplementary_material-Suppl.3-s3.xlsx-Sheet1-Unnamed_12

Genes (70): ACIN1, ADAMTS1, AEBP1, AHNAK, ANTXR1, APLNR, BANP, BCAS1, BCL6, C1QTNF5, CALD1, CCL2, CD44, CHST6, CISH, CTDSP2, DCN, DDIT4L, DFFA, DSE, DUSP1, EFEMP2, ELK1, EPCIP, FAS, FCER1A, FOXO4, GADD45G, GFAP, H2BC5, HEYL, HSPB2, IL18BP, IL4R, INS-IGF2, ITGB5, ITPKB, KCNE4, KCNK12, KLF4, LAMB2, MCM7, MINDY1, MT1F, NDE1, NFKB1, NFKBIA, PIEZO2, PLOD1, PLXDC2, PPFIBP2, RASGRP3, RAX2, RBM6, SAP25, SERPINA3, SHROOM1, SLC16A9, SLC35E1, SLC7A2, SLCO3A1, SRGAP1, SYTL4, TACC1, TCF3, TEAD2, THOC2, ZBTB20, ZNF264, ZNF462
Column: Supplementary_material-Suppl.4-s4.xlsx-Sheet1-Supplementary_Table_3_166_DEGs_identified_by_RRA_method_in_AD

Genes (90): ADCYAP1, ALDH1A1, ATP1B1, ATP2A2, ATP5IF1, ATP5MJ, ATP6V1G2, ATP6V1H, BASP1, CACNB2, CADPS, CCDC184, CHN1, CIRBP, CRYM, DCLK1, EGR4, EPHX4, ERLEC1, FBXL2, FGF12, FIG4, FUCA1, GABRB2, GOT1, GPM6A, GPRASP2, GSTT1, HECTD4, IL25, JAKMIP1, KCNQ3, LAMP5, LANCL2, LIN7B, MAP3K9, MCTS1, MOBP, MRPL24, MTX2, NECAP1, NEFM, NELL2, NOXA1, NSF, OPA1, PAK1, PARM1, PCSK1, PCYOX1L, PEX11B, PPIA, PSMG1, PTPRN, PTPRN2, RBFOX2, REEP1, RGS7, RIMBP2, RPH3A, RTN4IP1, SCG2, SGIP1, SLC39A10, SLC9A6, SLC9A7, SMYD2, SNCA, SPARCL1, STAMBPL1, STXBP1, SVOP, SYNPR, SYP, SYT13, TARBP1, TCEAL6, TMEM130, TOMM20, TRIM36, TSPAN13, TSPAN7, TUBB3, UBE2N, UBLCP1, VSNL1, YWHAB, YWHAH, ZDHHC23, ZNF365
Column: Supplementary_material-Suppl.4-s4.xlsx-Sheet1-Unnamed_2

Genes (74): ACIN1, ADCYAP1, AEBP1, AHNAK, ANTXR1, APLNR, ATP1B1, ATP6V1G2, ATP6V1H, BCAS1, BCL6, CALD1, CCL2, CD44, CHST6, CIRBP, CRYM, DCLK1, DCN, DDIT4L, DSE, EGR4, EPCIP, EPHX4, FAS, FOXO4, FUCA1, GABRB2, GADD45G, GFAP, GOT1, GPRASP2, IL18BP, IL4R, ITGB5, ITPKB, KCNK12, KLF4, LIN7B, MAP3K9, MCM7, MOBP, NDE1, NEFM, NOXA1, NSF, PLXDC2, PTPRN, PTPRN2, RBM6, RGS7, RIMBP2, RPH3A, SERPINA3, SHROOM1, SLC16A9, SRGAP1, STXBP1, SVOP, SYNPR, SYP, SYT13, SYTL4, TARBP1, TCEAL6, THOC2, TMEM130, TRIM36, TSPAN13, TSPAN7, VSNL1, ZBTB20, ZDHHC23, ZNF365
Column: Supplementary_material-Suppl.5-s5.xlsx-Sheet1-Supplementary_Table_4_The_75_common_DEGs_between_AD_and_MS

Genes (6): CCL2, CD44, GFAP, NEFM, STXBP1, TCEAL6
Column: ene-2023-0086-0006-533397.nxml--Gene_symbol
Caption: AD group, but they were not significant in the MS group (Fig. 5a, b). **Table 2**  Details of verified hub genesCCL2GFAPCD44NEFMSTXBP1TCEAL6

Genes (11): CCL2, CD44, FAS, GABRB2, GFAP, MCC, NEFM, STXBP1, SYNPR, SYP, TCEAL6
Column: Supplementary_material-Suppl.8-s8.xlsx-Sheet1-Unnamed_1

Genes (10): BCL6, CCL2, FAS, GABRB2, KLF4, MOBP, NEFM, RPH3A, SYT13, TCEAL6
Column: Supplementary_material-Suppl.8-s8.xlsx-Sheet1-Unnamed_2

Genes (10): CCL2, CD44, FAS, GFAP, MOBP, NEFM, STXBP1, SYNPR, SYP, TCEAL6
Column: Supplementary_material-Suppl.8-s8.xlsx-Sheet1-Unnamed_3

Genes (10): CALD1, CCL2, CD44, GABRB2, GFAP, NEFM, STXBP1, SYNPR, SYP, TCEAL6
Column: Supplementary_material-Suppl.8-s8.xlsx-Sheet1-Unnamed_4

Genes (10): CCL2, CD44, GFAP, MOBP, NEFM, STXBP1, SYNPR, SYP, SYT13, VSNL1
Column: Supplementary_material-Suppl.8-s8.xlsx-Sheet1-Unnamed_5

Paper: PMC10733940
